Paper: PMC4022194
Source: Rummagene, which extracts columns of genes from supplementary tables. Genes are given as human symbols even where the study used another organism, and not in the table's order.

Column: BMRI2014-951937.nxml--Gene_symbol
Caption: (Figure 3). In addition, we identified 21 genes that were common to both groups (**Table 3**)  List of genes shared by the normal serum [P] and high serum [P] groupsFold changeATOH8DLGAP1GGT1MAOAITGB4MT1HEDD1INDOKIAA0703RGS16RGS4TACC2TNFAIP3MPHOSPH1ARHGAP26CCNA2CDC2DNAJC9FGF13FN1GPR64
Genes (19): ADGRG2 ARHGAP26 ATOH8 CCNA2 DLGAP1 DNAJC9 FGF13 FN1 GGT1 IDO1 ITGB4 KIF20B MAOA MT1H RGS16 RGS4 TACC2 TNFAIP3 UBR5

Column: 951937.f1.xls-Feuil1-Gene_Name
Caption: Supplementary Table S1: List of cell cycle-related genes that were differentially expressed in the high [P] group between the pre-receptive and the receptive endometrial stages  Click here for additional data file
Genes (51): ANLN AURKA BTG3 BUB1 BUB1B CCNB1 CCNB2 CDC20 CDC25C CDCA2 CDCA5 CDCA8 CENPA CENPF CEP55 CHEK1 CRYAB DIAPH3 DLGAP5 E2F7 FGFR2 FOXO1 HELLS HPGD KIF11 KIF15 KIF23 KIF4A KRT7 MDK MELK MET MT2A MYH14 MYOCD NDC80 NEK2 NUF2 PBK PLK4 PRC1 PSRC1 RAD54L RPRM SGSM1 SMC4 SPC25 TACC3 TGFB2 THRB TOP2A
